Paper: PMC13524728 (part 1 of 2)
Source: Rummagene, which extracts columns of genes from supplementary tables. Genes are given as human symbols even where the study used another organism, and not in the table's order.

Column: mmc3.xlsx-Sheet0-Supplementary_Table_S2_Genes_downregulated_in_homeostatic_epidermal_keratinocytes_of_NMRs_versus_mouse_epidermal_keratinocytes
Genes (1086): A4GALT AADAC AADACL2 AADACL3 ABCA2 ABCA4 ABCC3 ABCC5 ABCD4 ABCF2 ABCG1 ABCG4 ABHD12 ABHD5 ABI3 ACAA2 ACD ACE2 ACER1 ACKR4 ACLY ACP3 ACP7 ACSBG1 ACSL4 ACSL5 ACTB ACTR1A ACYP1 ADAD2 ADAM12 ADAMTS6 ADCK2 ADCY6 ADCY7 ADGRA3 ADGRD1 ADGRG6 ADORA2B AFAP1L1 AGO1 AGPAT4 AGRP AIF1L AIFM2 AKNAD1 AKR1A1 ALAS2 ALDH2 ALDH3A1 ALDOC ALG2 ALOX12 ALOXE3 ANAPC2 ANAPC5 ANKDD1B ANKRD13D ANKRD29 ANKRD35 ANKRD55 ANO9 ANXA6 AP1S3 AQP9 ARAP3 AREG ARG1 ARHGAP6 ARK2C ARL13B ARL6IP6 ARL8A ARMC5 ARMCX2 ARMH4 ARNT2 ARRDC2 ARRDC3 ART4 ASB11 ASB5 ASNS ASRGL1 ATF5 ATP10A ATP6V1G1 ATP6V1G2 ATP9A ATRNL1 AXL AZIN2 B3GNT8 BAG1 BBOX1 BCAR3 BCCIP BCL2L14 BEND5 BICDL1 BICDL2 BMP4 BMPR1B BPHL BPIFC BRMS1L BSN C1QTNF12 C8B CAB39L CACFD1 CACNA1A CACNB3 CACNG4 CADPS2 CALCRL CAMKK1 CAMSAP1 CAMTA1 CAPN5 CAPSL CARD14 CARHSP1 CASP14 CAT CATSPER4 CBL CBLB CBX2 CBX8 CCDC122 CCDC166 CCDC181 CCDC73 CCDC80 CCN2 CCNA1 CCNB1IP1 CCND2 CCNO CCR10 CCR4 CCR9 CCS CCT2 CD200 CD83 CD93 CDH1 CDH4 CDK5 CDKN2B CDR2 CDR2L CECR2 CELF3 CEP112 CERS3 CETN3 CFAP210 CFAP300 CFAP57 CFDP1 CFL2 CHAC1 CHAC2 CHDH CHL1 CHMP4B CHMP4C CHRD CHRM5 CHST11 CHST15 CIART CIB2 CILP2 CIMIP2A CISH CITED4 CLCA2 CLCN4 CLDN1 CLDN23 CLDND1 CLEC16A CLIC3 CLIP4 CLXN CLYBL CNBP CNEP1R1 CNN2 CNN3 CNR1 CNTD1 CNTNAP1 COA4 COL4A1 COL4A2 COL6A1 COL8A1 COMMD9 COPS6 COX6B1 COX6B2 COX7A2 COXFA4L2 CP CPA4 CPD CPED1 CPM CPNE8 CPPED1 CRB2 CREB3L1 CREG1 CRELD2 CRISPLD2 CRTAC1 CRY2 CRYBG2 CSF1 CSRNP2 CTNNB1 CTSB CTSH CTTNBP2 CTXN1 CWC15 CXADR CYB5A CYFIP2 CYP1B1 CYP39A1 DACT3 DAGLA DAPL1 DBP DCLK1 DDR2 DENND11 DESI1 DEUP1 DEXI DGAT2 DKKL1 DLK2 DNAH8 DNAJA4 DNAJB13 DNAJC12 DNAJC6 DNASE1L1 DNASE1L3 DNPH1 DOCK11 DOLPP1 DPY19L4 DPYSL3 DRAP1 DRP2 DSC3 DSTN DTX3 DUSP9 DYNLT3 ECE1 EEF1AKMT2 EEF2 EFNA2 EHD4 EIF3H EIF4E3 ELAVL2 ELMOD1 ELOVL1 ELOVL4 ELOVL7 EMC10 EMD EML1 EML6 ENOX2 ENPP1 EPHB1 EPHB6 EPOP ESR1 ESR2 ESRP2 ETHE1 ETV5 EXO5 EXOC3L2 EXOC6 EXTL1 F2R F3 FAABTP FAAH FAM114A1 FAM124A FAM124B FAM162A FAM180A FAM20B FAM234A FAM81A FAM89A FANCB FAT4 FBLN1 FBN2 FBXL16 FBXO32 FBXO36 FCAMR FCHO1 FGF18 FGF22 FGF9 FGFR1 FHDC1 FLACC1 FLRT1 FMO1 FMO5 FN1 FNDC7 FNDC9 FOXC1 FPGT FRMPD1 FUOM FUT1 FZD7 FZD8 GAA GAB1 GAB2 GABRP GABRR2 GADL1 GALK1 GALNT6 GAMT GAS6 GATAD2A GBA1 GCNT2 GFER GGCT GID4 GJA4 GJB2 GJB3 GJB6 GLDC GLI1 GLTP GLYCTK GMPPA GNA12 GNA14 GNAI1 GNG12 GNG4 GNPDA2 GNRH1 GPBAR1 GPC4 GPLD1 GPM6B GPR141 GPR155 GPR157 GPR160 GPR19 GPR4 GPRIN2 GPX1 GPX4 GRAMD1B GRAP2 GRB7 GRIK5 GRK2 GSDME GTPBP8 GUCY2C HABP4 HAL HCFC1R1 HCK HEPHL1 HERPUD1 HES6 HEXB HIC1 HIGD2A HLTF HMGCS1 HNMT HOGA1 HOPX HOXA7 HOXB3 HOXB4 HOXB5 HOXB6 HOXB7 HOXC8 HPGD HPGDS HPSE HS3ST6 HSD17B12 HSPA12A HSPB1 HSPB8 ICAM1 ICAM5 ID1 IFNGR1 IFRD1 IGFBP1 IGFBP4 IGSF9B IL12RB2 IL15RA IL17RB IL18R1 IL1A IL20RA IL23R IL34 IL36R ILDR1 INHA INHBA INHBB INKA1 INPP4B INPP5J INSIG2 INTS6L IP6K3 IPO13 IRAK2 IRF4 IRX2 ISG20 ISG20L2 ISM1 ITGA10 ITGA7 ITM2B ITPKA ITPKC ITPRID2 IVNS1ABP IZUMO4 JAK3 JMJD8 JPH1 KALRN KATNA1 KBTBD2 KBTBD8 KCNA7 KCNE3 KCNG4 KCNIP4 KCNJ15 KCNJ2 KCNS1 KCTD12 KCTD4 KIF1C KIF21A KIF26A KIF5A KIFC3 KIRREL3 KISS1R KLF12 KLF13 KLF2 KLF5 KLHL38 KLK11 KLK5 KRT15 KRT23 KRT76 KRT77 KRT79 KRT80 KRTDAP LAMTOR4 LARGE2 LAX1 LBH LCK LDHB LGALS3 LGALS4 LGALSL LGMN LGR5 LGR6 LIAS LIMCH1 LINGO1 LIPG LIPH LIPM LIPN LLGL2 LMBR1L LMO1 LMOD2 LPAR2 LPAR5 LPCAT2 LRP1 LRRC3 LRRN1 LRRTM2 LSM12 LURAP1L LXN LY6D LY6G6C LYSMD1 MAB21L3 MACROH2A2 MAFB MALL MAML3 MAOB MAP2 MAP3K13 MAP4K2 MAPKAPK3 MARCHF10 MARVELD2 MB21D2 MBD2 MCAM MDFI MDGA1 MDH1 MED11 MEIS3 MESP2 METRN METRNL MEX3A MFSD1 MGLL MID1IP1 MIF MIS18A MKNK1 MLF1 MMAA MMP15 MMP2 MOGS MOSPD3 MPIG6B MPP2 MPV17L2 MRC2 MREG MRGPRF MRPL14 MSANTD3 MSANTD4 MSL3 MST1 MTMR11 MUC15 MUL1 MYLK3 MYO1D MYO1E NAA16 NAF1 NCCRP1 NCEH1 NCKAP5 NDEL1 NDUFA2 NDUFA5 NDUFB10 NDUFB11 NDUFB4 NDUFS7 NEDD9 NELL1 NETO2 NEURL3 NFE2L1 NGEF NGFR NHP2 NHSL1 NLRC5 NMNAT2 NOG NPC1L1 NPTX1 NPTX2 NPTXR NR2F2 NRARP NRN1 NTF3 NTN4 NTNG2 NUDT15 NUDT2 NWD2 NXN NXPH3 NXPH4 NXT2 NYAP1 OLFM2 OPA1 ORMDL3 OTOP2 OTOP3 OTUB2 OTUD3 OXCT1 P4HA1 PAFAH1B3 PAK1 PAK3 PALD1 PALM PAPLN PAQR7 PAQR8 PARD6A PARP2 PCBD2 PCDH1 PCGF3 PCMTD1 PDE1B PDE6B PDE7B PDGFB PDZD11 PDZD4 PDZD9 PDZK1IP1 PDZRN3 PELI1 PELI2 PER2 PER3 PFKFB2 PGK1 PGLYRP4 PGM2L1 PGPEP1 PHF24 PHF7 PHLDB3 PHOSPHO2 PHYHIP PIANP PIGA PIGH PIK3R3 PIM3 PIN4 PIP4P1 PIP5K1B PKHD1L1 PKIA PKN3 PKNOX2 PLA2G15 PLA2G4F PLAT PLCXD2 PLEK2 PLEKHA5 PLEKHA7 PLEKHG5 PLEKHH1 PLEKHN1 PLGRKT PM20D1 PMEL PMP22 PMVK PNPLA1 PODXL2 POF1B PON3 POSTN POU2F3 PPARG PPIL6 PPP2R2C PPT1 PRDX5 PRF1 PRICKLE1 PRIM1 PRIMPOL PRKN PRMT2 PROB1 PRR15L PRSS23 PRXL2C PSEN1 PSMB2 PSMB8 PSMB9 PSMC4 PTGER4 PTGES PTGS1 PTHLH PTK6 PTPN21 PTPN6 PTPRJ PURG PYCARD PYY RAB30 RAB3D RAB7B RAB8B RABEPK RABGEF1 RAD9B RAG1 RALBP1 RARRES1 RASA3 RASAL1 RASD2 RASGRF1 RASSF8 RBFA RBM17 RBM38 RBP2 RBPMS RCAN1 RCAN2 RCC1 RCN1 REC114 REEP1 REEP5 REEP6 RETREG1 RFESD RGCC RGS11 RGS9 RHBDL2 RHBDL3 RHEBL1 RHOD RHOU RIPOR3 RND2 RNF126 RNF144B RNF152 RNF168 RNF17 RNF208 RNF215 RNF222 RNF227 RNF6 RNF7 ROBO2 RORC RP2 RPA3 RPL26 RPL37A RPL38 RPL8 RPS11 RPS16 RPS27A RPS27L RPS4Y1 RPS6 RRH RSAD1 RSPO3 RTN4R RTN4RL1 RWDD2A RXRA S100A1 S1PR5 SACM1L SAP30L SAR1B SATB2 SBK1 SBSN SCEL SCHIP1 SCML4 SCNN1A SDC4 SDCBP2 SDF2 SDF2L1 SDK1 SDR16C5 SDR42E1 SDR9C7 SEC14L1 SEC14L4 SEMA3C SEMA3D SEMA6A SERPINA12 SERPINA9 SERPINB5 SESN2 SGIP1 SGK1 SGPP1 SH3BGRL3 SH3GL2 SH3TC1 SH3TC2 SHISA5 SHROOM4 SIPA1 SIPA1L1 SIPA1L2 SIRT4 SLAIN1 SLC15A1 SLC15A2 SLC16A9 SLC17A8 SLC18A2 SLC1A1 SLC23A1 SLC24A2 SLC24A3 SLC25A17 SLC25A4 SLC25A45 SLC25A47 SLC25A5 SLC26A2 SLC26A9 SLC29A2 SLC2A12 SLC2A4 SLC2A5 SLC2A6 SLC2A8 SLC30A2 SLC30A4 SLC31A2 SLC35B1 SLC35F5 SLC35G1 SLC37A2 SLC38A4 SLC39A3 SLC39A8 SLC43A1 SLC4A8 SLC4A9 SLC51A SLC52A3 SLC61A1 SLC6A2 SLC6A4 SLC6A6 SLC7A2 SLC7A4 SLC7A6 SLC9A7 SLCO3A1 SLCO4A1 SLIT1 SLIT3 SLITRK6 SMARCD3 SMIM24 SMO SNAPIN SNCG SNED1 SNRNP25 SNRNP27 SOCS3 SORD SOSTDC1 SOWAHB SOX9 SPA17 SPATA2L SPHK2 SPINK5 SPSB2 SPSB4 SPTLC3 SPTSSA SRCIN1 SRGAP1 SRM SRP14 SRRM4 SSX2IP ST3GAL2 STAG3 STAMBPL1 STAR STARD4 STK10 STOML1 STRA6 STX12 SUN3 SUSD2 SYCP1 SYF2 SYNE3 SYNJ2BP SYPL2 SYT1 TAF10 TAF13 TANC1 TAP1 TBC1D1 TBC1D16 TBC1D2B TBC1D8B TBC1D9 TBX3 TCF15 TCN2 TCP11 TEF TEKT2 TESC TFAP2E TFR2 TGFB2 TGM5 THAP3 THBS1 TIAM1 TIMP2 TJP3 TLCD4 TLR5 TM9SF2 TMED3 TMEM11 TMEM123 TMEM139 TMEM154 TMEM161A TMEM168 TMEM170B TMEM176A TMEM176B TMEM200B TMEM229A TMEM234 TMEM242 TMEM35A TMEM38A TMEM45A TMEM50B TMEM59 TMEM86B TMEM98 TMEM9B TMIE TMIGD1 TMOD4 TMPRSS11F TMPRSS13 TMPRSS4 TMPRSS7 TMTC2 TNFAIP1 TNFRSF11A TNFRSF18 TNFRSF19 TNFRSF21 TNFRSF4 TNFSF18 TNS4 TOGARAM2 TOMM40L TOMM7 TOR3A TPRN TRAPPC6A TRIB3 TRIM2 TRIM29 TRIM7 TRIM72 TRPM3 TSC22D1 TSHZ2 TSHZ3 TSPAN10 TSPAN5 TSPAN8 TSPAN9 TTC28 TTC9 TTLL4 TUBA8 TUBB2B TUBB4B TULP4 TYSND1 UBTD1 UCP2 UGP2 UHRF1 UNC13D UNC50 UNC5B UNC79 UPK2 USP25 USP32 UST VAT1 VDR VIPR1 VPS26A VPS37A VSIG10 VSTM5 WASF1 WDR47 WDR53 WFDC5 WIPF3 WNK2 WNT10B WNT2 WNT5B WNT6 WNT7A WWC1 XKRX YEATS4 YKT6 ZC2HC1A ZCWPW1 ZFAND6 ZFP36L1 ZKSCAN7 ZNRF2 ZSCAN26 ZWINT

Column: mmc4.xlsx-Sheet1-Supplementary_Table_S3_Tumor_suppressor_genes_upregulated_or_downregulated_in_homeostatic_epidermal_keratinocytes_of_NMRs_versus_mouse_epidermal_keratinocytes
Genes (366): ABI2 ACY1 ADARB1 AHRR AIF1 AIMP1 AIP AJAP1 ANXA1 APAF1 ARB2A ARG1 ARHGAP26 ARHGEF10L ARID1B ARMC5 ARNT ASS1 ASXL2 ATP1A1 ATR BAP1 BARD1 BCL2L11 BCL6B BCLAF1 BCOR BECN1 BIN1 BLCAP BLNK BMF BMP4 BRAF BRCA1 BRF1 BRIP1 BRMS1 BRSK1 BTG2 CAMK2N1 CAT CBFA2T3 CBLB CCAR1 CCAR2 CCNB1IP1 CCNC CCNDBP1 CD44 CDC73 CDH1 CDH4 CDK12 CDKN2B CDO1 CHD5 CHEK1 CHIC2 CHST10 CIITA CITED2 CIZ1 CLDN23 CLP1 CLU CMTM3 CNBP CNOT3 CNTNAP2 CREB3L1 CRTC3 CSMD1 CTDSPL CYB561D2 CYB5A CYB5R2 CYGB DAB2 DAPK2 DAXX DCLRE1A DDB2 DICER1 DKK3 DLEC1 DNAJB4 DNAJC11 DND1 DNMT3A DNMT3B DOK1 DOK2 DPH1 DPP4 DUSP9 E2F3 ECT2 EFNA5 EGR2 EHD3 EHF EIF3E EP300 EPAS1 EPHA7 EPHB2 EPHB6 ERC1 ERCC2 ESR2 ESRP1 ETNK1 EXTL1 FADD FAM185A FANCA FANCD2 FANCG FAT3 FBLN1 FBXL13 FBXO25 FBXO31 FBXO32 FHIT FOXC1 FOXP3 FRS3 GADD45A GADD45B GADD45GIP1 GAS1 GAS7 GBF1 GJA1 GJB2 GNMT GPRC5A GPX3 GTPBP4 GUCY2C HACD4 HBP1 HDAC1 HECA HIC1 HNF1A HOPX ID3 IER3 IGF2BP2 IGFALS ILK INPP4B INTS6 IQGAP2 IRF1 IRF8 IRS4 ISG15 ITGA5 ITGA7 JDP2 KAT5 KDM3B KDM8 KDSR KIF1B KIF7 KLF1 KLF10 KLF5 KLK5 KLK6 KNL1 KRIT1 KRT19 LASP1 LHFPL6 LRIG3 LRP1 LZTR1 MAPK10 MAPK9 MARVELD1 MED12 MEN1 MFSD2A MGMT MLH1 MST1 MTSS1 MUS81 MYH11 N4BP2 NACA NBEA NCOA4 NDRG1 NDRG2 NDRG3 NEDD1 NEDD4L NF1 NFKB2 NGFR NIN NIT2 NPAS2 NR1I2 NR2C2 NRF1 NTHL1 NUMA1 NUP214 NUPR1 OMD OSCP1 PABPC1 PALB2 PANX2 PARK7 PATZ1 PAX6 PCDH10 PCDH17 PCGF2 PDGFRL PDLIM4 PDS5B PDSS2 PEG3 PER2 PFN1 PGP PHF6 PHLDB1 PHLPP2 PIAS1 PIK3IP1 PINX1 PLCE1 PLD1 PLEKHO1 PLK1 PLXNC1 PNN POLE POLQ POU2F3 PPARG PPFIBP1 PPM1L PPP2R1B PPP3CC PRDM4 PRKAA2 PRKD1 PROX1 PRR5 PTCH2 PTGDR PTPN6 PTPRB PTPRC PTPRJ PTPRK PYCARD RARRES1 RASAL1 RASAL2 RASL10A RASL10B RASSF1 RASSF2 RASSF8 RBP1 RECQL4 RET RGS7 RHOB RHOBTB2 RNASEL ROBO2 RPN1 RPS6KA2 RTN4IP1 RUNX1 RUNX3 SAFB SALL2 SASH1 SCGB3A1 SCUBE2 SCYL1 SDHA SDHAF2 SEMA3B SEPTIN9 SERPINI1 SFRP2 SFRP5 SGMS1 SH2B2 SHQ1 SIRT4 SKP2 SLC31A2 SLC34A2 SLC39A4 SLC5A8 SLIT2 SMAD3 SMARCC1 SMARCD1 SMCHD1 SMYD3 SOCS3 SOD2 SOX15 SOX7 SPI1 SRGAP3 SRPX SS18L1 STAG1 STARD13 STK10 STRN SUFU TANK TBL2 TCF4 TES TET1 TGFB1 THBS1 THSD1 TMPRSS2 TMPRSS6 TNFRSF18 TRAF7 TRIM33 TRIM35 TSC2 TSC22D1 TSPAN32 TXNIP UBFD1 UHRF2 VDR VEZT VIL1 VTI1A WDCP WDR11 WFDC1 WWOX XAF1 XPC XPO5 ZBTB48 ZFHX3 ZFP36L2 ZYX

Column: mmc6.xlsx-Sheet1-Supplementary_Table_S5_DNA_repair_genes_upregulated_or_downregulated_in_homeostatic_epidermal_keratinocytes_of_NMRs_versus_mouse_epidermal_keratinocytes; mmc7.xlsx-Sheet1-Supplementary_Table_S6_DNA_repair_genes_upregulated_or_downregulated_in_homeostatic_epidermal_keratinocytes_of_NMRs_versus_mouse_epidermal_keratinocytes
Genes (60): ALKBH2 ATR BARD1 BRAT1 BRCA1 BRIP1 CHEK1 DCLRE1A DCLRE1C DDX11 EME1 ERCC1 ERCC2 EXO5 FANCA FANCB FANCD2 FANCG FANCI FANCL GTF2H4 INTS7 MBD4 MGMT MLH1 MNAT1 MPG MSH3 MSH4 MUS81 NEIL2 NTHL1 PALB2 PARP2 PARP3 PIF1 POLE POLI POLM POLQ PRKDC PRPF19 RAD1 RAD17 RAD18 RAD51 RAD51D RECQL5 RNF168 RPA3 SHPRH TDG TDP1 TOP3A TTI2 UBE2N UNG XPC XRCC1 XRCC2

Column: mmc10.xlsx-Sheet0-Supplementary_Table_S9_Genes_upregulated_in_DMBA-treated_mouse_epidermis_versus_control_mouse_epidermis
Genes (82): ABCG2 AIF1 ALDH1A3 ANKLE1 ATP6V1B1 AURKB C3 CA2 CCL22 CHI3L1 CLCA1 COX6B2 CPT1C CSGALNACT1 CXCL10 DACT2 DDX60 DGLUCY DHX58 EDN1 EDN2 EGLN3 ETV4 FLT1 FOXI3 GAPDHS GBP2 GBP7 GSDMC H2BC12 H3C13 HMGCS2 IFITM3 IGFL3 IGSF9B IRF7 IRGM ISG15 KIF26B KIF2C KLK6 KRT36 LCN2 LIF MCAM MGMT NCMAP NPY NTRK1 OAS1 OAS3 OLAH PGLYRP3 PKDCC PLA2G4E PLOD2 PORCN PRR11 PSRC1 PTP4A3 PYY RBP1 RFX2 RNASE2 RTP4 S100A9 SERPINE2 SGO1 SLC2A4 SLC38A4 SLC38A5 SLIT1 SLPI SP140 SPC25 STAT1 STRA6 UBE2C UBE2L6 VEGFA WNT2 XAF1

Column: mmc11.xlsx-Sheet0-Supplementary_Table_S10_Genes_downregulated_in_DMBA-treated_mouse_epidermis_versus_control_mouse_epidermis
Genes (136): AADACL4 ABHD3 ACACB ACOX3 ACOXL ACSS2 ADAMTS19 ADH1C AKR1C3 ANKDD1A ARSI ASPN ATF3 AVPR1A AWAT2 B4GALNT2 BGN CARNS1 CCDC80 CERS4 CES1 CIDEA CLMP CLSTN3 COL15A1 COL1A1 COL1A2 COL3A1 COL5A1 COL5A2 COL6A3 CRAT CRNN CRYM CTSK CYP1A1 CYP2F1 DCN DHCR24 DPEP2 DPT EGFL6 ELN ELOVL6 FA2H FAM180A FAP FAR2 FBN2 FCER1G FFAR2 FSTL1 GADL1 GCHFR GNG13 GPC3 GPD1 GPRC5D GSG1L HBB HSD3B1 IFFO1 IGFBP3 INSIG1 KRT25 KRT26 KRT27 KRT28 KRT31 KRT34 KRT35 KRT71 KRT72 KRT73 KRT81 KRT83 KRT86 KRTAP1-1 KRTAP1-3 KRTAP1-5 KRTAP10-7 KRTAP11-1 KRTAP12-2 KRTAP15-1 KRTAP19-3 KRTAP2-1 KRTAP3-3 KRTAP4-9 KRTAP7-1 LRAT LUM MARCHF1 MC5R MFAP2 MFAP4 MLANA MMP9 MVD MZB1 NECAB2 NGFR NID1 NPR3 NPY1R NRG4 P2RX2 PADI3 PANX3 PAQR7 PDZK1 PLA2G2E PLS1 PNPLA5 PODN PPARG PRR9 PXMP4 RCN3 REEP6 RSPO3 S100A3 SCD SERPINB12 SNAP91 SOAT1 SORBS2 TCHHL1 TGM7 TMEM164 TMEM45B TMT1B TRPM1 TSPAN18 VSIG8 WIF1 ZFP57

Column: mmc12.xlsx-Sheet0-Supplementary_Table_S11_Genes_upregulated_in_DMBA-treated_NMR_epidermis_versus_control_NMR_epidermis
Genes (181): ABCA7 ABITRAM ADM AEN ANGPTL4 ANO10 ANTXR1 ARC ATF7IP2 B4GALT2 BAG3 BAK1 BAX BCAT2 BHLHE40 BIRC3 BMP2 BNC1 C2orf76 CARHSP1 CCN1 CCND2 CCNE1 CCNG1 CD83 CHCHD10 CHCHD4 CISD3 CLIC4 CLU COL11A2 COL6A2 COL9A3 COTL1 COXFA4L2 CRABP2 CRISPLD2 CTSB CXCL1 CXCL14 CXCL8 CYP1B1 DDB2 DDT DENND5A DGAT1 DUSP2 EDN2 EFR3A EGR4 EHD4 EML1 ETS1 FAH FAM174B FANCI FAR1 FLNB FMO2 GALNT18 GAP43 GEM GPBP1 GPX7 GSTM2 H2AX H2BC12 H2BC15 H2BC18 H2BC21 HCAR2 HDDC3 HIVEP2 HMGCS1 HOMER3 HSD17B7 HSF2BP HSPA1L HSPB8 HSPH1 IGFBP5 IL33 IMPDH1 INSYN1 IRF1 JUN KCNAB3 KCNK5 KITLG KLK13 KLK5 KRT6A KRT79 LARGE2 LAYN LGALS3BP LGALS9 LMO2 MEGF6 MFGE8 MGMT MIA MUL1 NEDD4L NFKBIA NFKBIZ NHP2 NINJ1 NRG1 NRG2 NRTN NXN ORAI2 OSGIN1 PARP8 PDE2A PEX11G PGGHG PJA1 PLAUR PLEKHF1 POMC PPM1K PPP1R15A PRR7 PTGS2 PYURF RAB4B RASD1 RASL11B RBM47 RGL1 RND1 RPS27L RPS6KA1 RPTN RRAGD SACK1F SAMD4A SAT1 SCARA3 SCD SDSL SEMA3C SERPINB1 SERPINB2 SERPINE2 SESN2 SGMS2 SLC1A3 SLC2A1 SLC39A6 SLC5A3 SNAI1 SOAT1 SOCS3 SPC25 SPRR1B SPTLC2 ST3GAL5 STEAP3 STIP1 TCN2 TEX30 TFCP2L1 TGFBI THBS1 TK1 TM4SF1 TMEM143 TNFAIP2 TNFAIP3 TOR4A TRIL UAP1L1 VSIR WWC2 XDH ZBTB10 ZCCHC24 ZNF428

Column: mmc13.xlsx-Sheet0-Supplementary_Table_S12_Genes_downregulated_in_DMBA-treated_NMR_epidermis_versus_control_NMR_epidermis
Genes (110): AANAT ABRA ACY3 ADRA1D AGER ALOX12 ANO8 ANO9 ARHGAP23 ARHGAP31 ARVCF ATG9B ATP10B ATP12A AWAT1 C3AR1 CAND2 CD74 CPA4 CSDC2 CSF1R CYP26B1 DCST2 DIXDC1 DOCK11 DOCK6 DYRK1B EFHC2 FAM107A FAM229A FMO5 FRAT1 FREM1 FST GABRE GHRL GPR18 HEATR9 HIF3A HLA-DPA1 HLA-DQA1 HLA-DQB1 HLA-DRA HLA-DRB1 HOXC6 HSD11B1 IL18BP IL34 IL36G ITGB8 KCNK6 KCNV2 KIF13B KRT2 KRT75 KYNU LMNTD2 LMTK3 LPAR2 LRCH4 LRP2 MS4A2 MTCP1 N4BP3 NAAA NEB NTNG2 NXPE3 OCA2 OR7E24 OVOL3 PAQR7 PNMA1 PODNL1 PON3 POU5F2 PPP1R12B PRSS35 PRSS53 PTS RAB11FIP4 RBM20 RGS1 RNASE6 RNPC3 RPL17 RTL8B SBF1 SHROOM3 SLC15A2 SLC24A3 SLC25A46 SLC39A8 SLC6A12 SLCO3A1 SPRYD4 STX1A STYX TENM4 TEX101 TMEM265 TNFSF18 TSPAN7 TUSC3 WFDC1 XPR1 ZFHX2 ZFP62 ZNF579 ZSWIM4

Column: mmc18.xlsx-Sheet0-Supplementary_Table_S17_Genes_upregulated_in_DMBA_TPA-treated_mouse_epidermis_versus_control_mouse_epidermis
Genes (609): ABHD12B ACOT7 ACP5 ACP7 ACTA2 ADA ADAM8 ADAMTS2 ADAP1 AEBP1 AHCY AK2 AKR1D1 ALDH1A3 ALDH1L1 ALDOA ALOX12B ALOX15B ANKLE1 ANKRD9 ANTXR2 ANXA3 AP2S1 APRT AQP1 AQP3 AQP5 ARC AREG ARHGAP19 ARHGEF17 ARMC6 ASB2 ASPRV1 ASS1 ATF5 ATG9B ATP12A ATP13A4 ATP1A1 ATP2A2 ATP6V1B2 AURKA AURKB AVPI1 B4GALNT1 BAG2 BAK1 BARX2 BASP1 BCL3 BDH1 BDKRB2 BFSP1 BGN BIRC5 BLMH BMP1 BOD1 BST2 BTBD19 BUB1 BUB1B C1QA C1QB CA12 CA2 CADM4 CALD1 CAPN12 CAPN2 CASP14 CASTOR2 CBR3 CCDC71L CCDC88B CCNA2 CCNB1 CCNB1IP1 CCNB2 CCNE1 CD14 CD24 CD81 CDC20 CDC25C CDC34 CDCA2 CDCA3 CDCA5 CDCA8 CDHR1 CDK1 CEBPB CEMIP CENPA CENPE CENPM CEP55 CERS3 CGREF1 CHAC1 CHCHD10 CHGA CHPF CIT CKAP2 CKAP4 CKB CKS1B CLCF1 CMTM7 CNFN CNP CNTFR COL14A1 COL15A1 COL18A1 COL1A1 COL1A2 COL3A1 COL4A1 COL4A2 COL5A1 COL5A2 COL5A3 COL6A2 COL6A3 COTL1 CPA4 CPXM1 CRABP1 CRABP2 CRISPLD2 CRNN CRYM CSTB CTSC CTSD CTSK CTSZ CXCR2 CYBA CYP7B1 DBI DBN1 DCT DDR2 DEGS2 DHRS9 DNASE1L2 DSC2 DUOX1 DUSP14 DUSP2 DUSP3 DUSP5 DUSP6 E2F7 E2F8 EBP EGLN3 EHF EIF4EBP1 EIF6 ELF3 ELK3 ELOVL7 ENAH ENDOG ENDOU ENO1 ENTPD7 EPAS1 EPGN EPOP ETV4 EVA1B EYA2 FABP4 FABP5 FADS3 FADS6 FAM162A FAM171A2 FAM43A FBLIM1 FBLN2 FBN1 FBP1 FBXL15 FETUB FGF22 FGFBP3 FHL2 FHL3 FLG FLT1 FLVCR2 FMNL2 FMNL3 FN1 FOSL1 FOXM1 FRAS1 FSCN1 FSTL1 FURIN GADD45A GADD45G GALNT6 GAPDH GBA2 GJB1 GJB2 GJB6 GK GLRX GLUL GMPPB GNB5 GNMT GPC1 GPR153 GPR35 GPRC5B GPRC5D GPSM1 GPX3 GRWD1 GSTO1 GTSE1 GZMH H1-1 H1-2 H1-4 H1-5 H2AC4 H2AJ H2AX H2BC13 H3C1 H3C7 H4C1 H4C12 H4C9 H6PD HAS2 HAS3 HBEGF HEG1 HK2 HMGA2 HMMR HMOX1 HOMER3 HRNR HS3ST1 HSPBP1 HSPG2 HTR1B ICOSLG IER3 IER5 IER5L IGF2BP2 IGFBP2 IGFBP7 IGSF3 IGSF8 IL17B IL1A IL24 IL4R IMPDH1 INHBB IQGAP3 ISG15 ITGA5 ITGA7 ITGAX ITGB6 ITPK1 JUNB KCNC3 KCNH1 KCNK1 KCNN4 KCTD11 KIF11 KIF15 KIF18B KIF20A KIF22 KIF26B KIF2C KLK1 KLK10 KLK12 KLK13 KLK14 KLK7 KLK8 KLK9 KNL1 KNSTRN KPNA2 KRT13 KRT14 KRT16 KRT25 KRT27 KRT28 KRT34 KRT35 KRT6A KRT6B KRT73 KRTAP16-1 KRTAP17-1 KRTAP3-1 KRTAP8-1 LAMB1 LAMC2 LCN2 LDHA LEF1 LGALS1 LGI2 LIPE LPCAT1 LPCAT4 LPO LRAT LRP8 LRRC15 LRRC32 LRRC4 LSM4 LTB LTBP1 LURAP1L LY6G6D LY6K LYG2 LYPD3 LZTS1 MAFB MAP3K6 MAPK13 MAPK6 MARCKS MARCKSL1 MCAM MDFI MELK MGARP MGST2 MLANA MLKL MMP13 MRC2 MRPL34 MTHFD2 MXD1 MYL9 MYO1B NAV1 NCAPG NCCRP1 NCKAP5L NEK2 NFIL3 NGF NKPD1 NOD2 NQO1 NRG1 NRP2 NT5DC2 OAF ODC1 ORAI2 OSGIN1 OTOP3 OTUB2 P2RY2 P4HB PACSIN3 PADI1 PADI3 PADI4 PARVA PBK PCLAF PDLIM7 PDPN PEAK1 PENK PFKFB4 PGAM1 PGK1 PHLDA1 PHLDA2 PHLDA3 PI15 PIMREG PINLYP PITPNC1 PITPNM3 PITX1 PKM PLA2G4D PLA2G4E PLA2G7 PLEKHB2 PLK1 PLK3 PLVAP PLXND1 PMEL PMEPA1 PMM1 PORCN PPARD PPDPF PPIC PPIF PPM1L PRELID1 PRELID2 PROCR PROSER2 PRR11 PRR9 PRSS12 PRSS22 PSMB5 PSORS1C2 PSRC1 PTCH2 PTGES PTHLH PTPRZ1 PXDC1 PXDN QPCT QSOX1 RAB24 RAB31 RACGAP1 RAPGEF3 RASA4 RASSF10 RBP1 RBP2 RBPMS RGS20 RHOC RHOF RIPK3 RNASEL ROMO1 RPS6KA4 RPTN RRM2 RUNDC3A RUNX1 RUSC2 S100A3 S100A8 S100A9 SACK1A SAMD5 SAMHD1 SAPCD2 SCAND1 SCARB1 SCN1B SDCBP2 SEMA4D SEMA6A SEPHS2 SERINC2 SERPINB12 SERPINE1 SERPINF1 SFN SGPP2 SH2D5 SHB SHF SKA3 SLC10A6 SLC16A1 SLC16A11 SLC16A3 SLC1A5 SLC20A1 SLC25A10 SLC25A48 SLC26A9 SLC28A3 SLC2A1 SLC34A2 SLC35F2 SLC37A2 SLC39A2 SLC45A4 SLC4A11 SLC5A1 SLC5A8 SLC66A2 SLC7A1 SLC7A8 SLIT1 SLPI SLURP1 SLURP2 SMAD6 SMIM3 SMOX SMPD1 SMPD3 SMPDL3B SMTNL2 SNN SORCS2 SOX15 SOX7 SPAG5 SPARC SPC24 SPC25 SPIRE1 SPIRE2 SPRED3 SPRR1B SPTSSB SRGN SRMS SRXN1 SSBP4 ST3GAL1 STAB1 STOM STRA6 SULT2B1 SYT8 TACC3 TAGLN TCHH TCHHL1 TENT5B TGFA TGFB3 TGM1 TGM3 THBD THEM6 TIMM8A TINAGL1 TM4SF1 TMEM125 TMEM158 TMEM160 TMEM229B TMEM40 TMEM51 TMEM86A TMEM95 TMIGD1 TMSB10 TNC TNFAIP2 TNFRSF12A TNN TNNI2 TOP2A TPI1 TPM2 TPX2 TRAIP TREX2 TRIB3 TSLP TSPAN3 TSPAN4 TTC22 TTC7B TUBB2A TUBB3 TUBB6 TXN TYRP1 UACA UBA52 UBE2C UPP1 VEGFA VMP1 VSIG8 WFDC12 WFDC2 WIPI1 WNT11 WNT5A XDH ZC3H12A

Column: mmc19.xlsx-Sheet0-Supplementary_Table_S18_Genes_downregulated_in_DMBA_TPA-treated_mouse_epidermis_versus_control_mouse_epidermis
Genes (867): AAMDC ABCA5 ABCB1 ABCC5 ABHD14B ABHD15 ABHD3 ABI3BP ABLIM3 ABTB2 ACER3 ACHE ACKR2 ACKR4 ACOX3 ACYP1 ADAM23 ADAMTS14 ADAMTSL4 ADCY1 ADCY6 ADD3 ADGRA3 ADGRE1 ADGRE3 ADGRG2 ADGRG6 ADH1C ADK ADRB3 AFF1 AFF3 AGA AGMO AGO4 AHI1 AHNAK2 AHR AKAP7 AKR1E2 ALDH6A1 ALOX5 ANGPTL7 ANKDD1A ANKRD12 ANKRD24 ANKRD29 ANKRD6 ANO10 ANP32A ANTXR1 AP5M1 APBB1IP AR ARAP3 ARFGAP3 ARHGAP12 ARHGAP18 ARHGAP25 ARHGAP29 ARHGAP44 ARHGAP5 ARHGEF26 ARHGEF28 ARHGEF3 ARL3 ARL4A ARMCX1 ARMCX3 ARRB1 ARRDC3 ARSA ARSB ARSI ART4 ASAP3 ASCL2 ASPN ATAT1 ATG10 ATG4C ATP11C ATP2A3 ATP2B4 ATP6V0E2 ATRNL1 AUTS2 AVIL AVPR1A AWAT2 AXIN2 B2M B4GALNT2 B4GALT4 BAZ2B BBOX1 BBS2 BBS7 BCAT2 BCL2L14 BCL9 BCLAF3 BEST2 BHLHE41 BKGD BMF BMI1 BMP2 BMP3 BMP4 BOC BORCS7 BTC BTRC C10orf90 C11orf52 C16orf89 C1orf21 C1orf216 C3orf70 C8orf48 CACNA1E CACNB3 CALCRL CALM2 CAMK1 CAMKK1 CAMSAP3 CAMTA1 CAPNS2 CAPRIN2 CARNS1 CAV1 CAV2 CBLL1 CBS CCDC149 CCDC15 CCDC17 CCDC27 CCDC3 CCDC50 CCDC66 CCDC82 CCER2 CCK CCN2 CCND2 CCR4 CD109 CD2 CD244 CD247 CD34 CD3D CD3E CD3G CD47 CD53 CD55 CD7 CD82 CD84 CD96 CDH13 CDH4 CDK14 CDKL5 CDON CEP162 CEP290 CEP70 CFAP300 CFAP36 CFAP57 CFAP97 CGN CGNL1 CHAT CHL1 CHML CIART CITED2 CLASP2 CLCA2 CLDN23 CLDN3 CLMN CMC4 CNKSR1 COBL COL20A1 COL23A1 COL4A5 COL4A6 COL8A2 COMMD10 COQ8A CORO6 CPXM2 CRBN CREBRF CRIM1 CRLF1 CRY2 CRYAB CRYL1 CSPG4 CSRNP2 CSTF2T CTDSPL2 CTNNAL1 CTNND2 CTPS2 CTSO CTSW CTTNBP2 CUL9 CWF19L2 CXCL14 CYP26B1 CYP2F1 CYP2W1 CYP39A1 CYP4B1 CYP4V2 CYSLTR1 DAB1 DACH1 DAGLA DAGLB DAPL1 DBP DCP1B DDB2 DDHD2 DENND4A DENND4C DEPP1 DGKH DISP1 DLG2 DMD DMPK DNAJB14 DNAJB4 DNAJC25 DNAJC6 DNAL1 DNM3 DOCK10 DORIP1 DSG2 DST DYNC2H1 DYNLT3 DZIP1 ECHDC3 EDA EEA1 EEF1AKMT2 EFCAB7 EFEMP1 EGFL6 EHBP1 EIF2AK4 ELAC1 ELMOD1 EMB EML6 EMP1 ENO3 ENOX2 EPHX1 EXPH5 F2RL1 F3 FAM107B FAM117A FAM13A FAM171B FAM180A FAM221A FAM76B FAM81A FANCB FAP FAS FBXO32 FCER1G FCGBP FERMT2 FGD3 FGD4 FGF18 FGFR2 FHIT FHL1 FLVCR1 FMO5 FN3KRP FOXRED2 FRA10AC1 FREM2 FRK FRMD4B FRY FSTL3 FUT8 FXYD6 FZD3 GAB2 GABBR1 GABRP GAMT GAS6 GATA3 GDNF GDPD2 GEM GFRA1 GGA2 GGTA1 GHR GLB1 GLCE GLDC GLMN GLS GNA14 GNG12 GNG13 GNRH1 GOLIM4 GOLPH3L GPC3 GPR146 GPR155 GRAMD1B GRAP2 GREM1 GRIK1 GRK3 HDIP1 HELZ HIVEP2 HLA-A HLF HLX HNMT HOMER2 HOXA3 HOXA4 HOXA5 HOXA6 HOXA7 HOXB5 HPGDS HSD17B11 HSDL1 HSF2 HSPA12A HSPA2 HSPB8 ID2 IFIH1 IFNGR1 IFT57 IFT74 IFT80 IGFBP3 IGIP IKZF1 IKZF2 IL12RB2 IL15 IL18R1 IL1R1 IL1R2 IL20RA IL22RA2 IL2RB IL31RA IL34 INF2 ING3 INPP4A INPP4B INTS6L IPMK IQCB1 IQSEC1 IRF4 IRS1 ISM1 ITIH5 ITPKB ITPR3 JADE2 KANK1 KANSL1L KANTR KAZALD1 KCNIP3 KCNJ16 KCNJ2 KCTD12 KIAA0040 KIAA1614 KIAA2012 KIF21A KLF11 KLF15 KLF8 KLF9 KLHDC1 KMT2E KRT15 KRT24 KRT77 KYAT3 LACC1 LAMA1 LCA5 LDAH LDLRAD3 LGALS12 LGR6 LIFR LIMCH1 LMO4 LMO7 LNPEP LPAR2 LRIF1 LRP4 LRRCC1 LTBP2 LTC4S LYRM2 LYSMD1 LZTFL1 MAD2L2 MAN1C1 MAOB MAPDA MAPKBP1 MARVELD2 MARVELD3 MBNL1 MBOAT2 MBP MC5R MCC MCCC1 MCU MDFIC ME1 MED14 MEF2A MESP2 METTL15 MICU1 MICU2 MICU3 MIER1 MITF MMAA MN1 MNMIP1 MOB3B MPC1 MPP2 MR1 MRGPRF MTCP1 MTHFD2L MTM1 MTMR11 MTSS2 MUC15 MYH14 MYO1D MYO9A NAALADL2 NADK2 NBEAL1 NBL1 NECTIN3 NEDD4L NET1 NFAT5 NFATC1 NFIA NFIB NGFR NKD2 NKG7 NMI NMRK1 NPR3 NPY1R NR1D1 NR1D2 NR3C1 NRG4 NTF3 NTRK2 NXT2 NYAP1 NYNRIN OCLN ODF2L OGFRL1 OPHN1 ORC4 OSGEPL1 OSGIN2 OTUD1 OXTR P2RX2 PAK3 PAQR3 PAQR5 PAQR6 PAQR7 PARD3B PBX4 PBXIP1 PCGF5 PCMTD1 PDK2 PDLIM3 PDP1 PDZD7 PDZRN4 PEG3 PELI2 PER1 PER2 PER3 PEX3 PGAP1 PGM2L1 PHACTR2 PHF20 PHF24 PHKA1 PID1 PIGG PIGH PIGP PIK3C2G PIK3CD PIK3IP1 PIK3R1 PIP4K2A PIP4P2 PIR PITPNM2 PKD1 PKIA PKIB PLA2G3 PLA2G4A PLAAT3 PLAG1 PLCB4 PLEKHA2 PLS1 PLXDC1 PLXNA2 PMP22 PNISR PODN POF1B POGZ PON3 PPARA PPARG PPFIA4 PPM1K PPP1R12B PPP2R2C PPP2R3A PPP3CC PPP6C PRF1 PRICKLE1 PRIMPOL PRKAA1 PRKACB PRKAG2 PRKCB PRKN PRLR PROB1 PRODH PRPF40B PRSS23 PTBP2 PTER PTGDR PTGDS PTGER4 PTN PTPN13 PTPN14 PTPN21 PTPN6 PTPRC PTPRO PTS PXMP4 PYGO1 PYY QSER1 QTMAN RAB11FIP4 RAB27A RAB2B RAB30 RAB4A RAD9B RAI14 RALGPS1 RAPGEF2 RASA2 RASGRP4 RASL10A RASL11B RASSF4 RBBP8 RBM41 REPIN1 REV3L RFX2 RGS10 RGS18 RGS2 RHBDL3 RHOBTB1 RIF1 RIIAD1 RIPPLY3 RNF13 RNF2 RNPC3 RO60 RORC RP2 RPS27L RRM2B RSPO3 RTN4R RTN4RL1 RUNX3 RWDD3 RYBP SAMD9L SATB1 SAXO6 SBF2 SCAI SCAPER SCEL SCGB1A1 SCIN SCML2 SCRN3 SCUBE2 SDK2 SEBOX SEMA3C SEMA3D SEMA3E SEPTIN10 SERF1B SERINC1 SERPINA12 SERPINB10 SERPINB2 SERPINB7 SERTAD4 SFXN3 SGK3 SGMS1 SGMS2 SH3BGRL SH3D19 SH3GL2 SHANK1 SHROOM4 SIAE SIK1 SLC12A6 SLC16A10 SLC1A1 SLC1A3 SLC22A4 SLC22A5 SLC24A3 SLC25A23 SLC25A36 SLC25A40 SLC29A1 SLC2A12 SLC2A5 SLC35D2 SLC37A1 SLC43A1 SLC45A3 SLC4A8 SLC5A11 SLC6A14 SLC6A2 SLC6A4 SLC6A6 SLC7A2 SLC7A6 SLC9A7 SLCO2B1 SLCO4A1 SLF1 SLIT3 SLITRK6 SMARCD3 SMC5 SMIM1 SMOC2 SNAPC5 SNAPIN SNCG SNTB1 SNX7 SORBS1 SORBS3 SOX6 SP3 SP4 SPATA6 SPRY1 SPTBN1 SPTLC3 SRGAP2 SRI SRR STARD9 STON1 SULT1A1 SYNE1 SYNJ2BP TANC1 TASOR TBC1D1 TBC1D16 TBC1D19 TBC1D2B TBC1D32 TBC1D5 TBPL1 TCAF1 TCAF2 TCEA3 TCF7 TEF TEKT2 TFAP2B TGM7 THBS2 THBS3 THSD1 THSD4 THY1 TIAM2 TIMP3 TIPE3 TLR3 TM6SF1 TMEM116 TMEM184A TMEM229A TMEM230 TMEM35A TMLHE TMOD4 TMTC1 TNF TNFRSF11A TNFRSF11B TNFRSF19 TNS1 TNS2 TNXB TP53BP2 TPPP TRAF5 TRIM2 TRIM32 TRIM44 TRPV6 TSACC TSC22D3 TSPAN15 TSPAN2 TSPAN6 TSPAN8 TSPYL2 TSPYL4 TTC28 TTC3 TTK TTLL10 TUT4 TXNDC16 TXNIP ULK2 UNC13D USP18 USP28 USP53 UTRN VEGFD VEZF1 VGLL3 VIPR1 VPS13A VPS13C VRK2 VWA8 WDR47 WDR5B WEE1 WFDC3 WIPF3 WLS WNK2 ZBTB16 ZBTB20 ZBTB37 ZBTB4 ZC2HC1A ZC3H6 ZFP2 ZFP57 ZKSCAN8 ZMYM4 ZNF182 ZNF202 ZNF22 ZNF280D ZNF318 ZNF395 ZNF467 ZNF518A ZNF606 ZNF608 ZNF629 ZNF638 ZNF644 ZNF652 ZNF654 ZNF667 ZNF704 ZNF782 ZSCAN22 ZYG11B
